Paper: PMC9909295
Gene lists read by software from the paper's tables and supplementary files (Rummagene). Names were converted to human gene symbols, whatever the organism studied; row order is not kept.

Column: Table_2.docx-0-Gene_symbol
Caption: mature mRNA, PCR primers were placed in the last exons of genes analysed ( **Supplementary Table S2**)  Click here for additional data file
Genes (6): FPR1, IL1B, IL6, PTGES, TNF, WNT5A

Column: Table_1.docx-0-Gene_symbol
Caption: (Applied Biosystems) under conditions described earlier (30, 34). Sequences of primers are listed in **Supplementary Table S1**  Click here for additional data file
Genes (19): E2F1, E2F2, FPR1, GAPDH, IFNB1, IL10, IL12B, IL1B, IL23A, IL6, MX1, NFKBIA, NOD1, PIM2, PKIG, PTGES, RIPOR2, TNF, WNT5A
